Source: Rummagene, which extracts columns of genes from supplementary tables. Genes are given as human symbols even where the study used another organism, and not in the table's order.

Genes (6): H4C3, LCP1, LDHA, LENG9, S100A9, UBA1
Column: 41598_2024_Article_69409.nxml-Table_2-Symbol

Paper: PMC11306554
